Paper: PMC12465054
Source: Rummagene, which extracts columns of genes from supplementary tables. Genes are given as human symbols even where the study used another organism, and not in the table's order.

Column: main.nxml-Table_1-Unnamed_0
Genes (10): IL1RAP JAK1 IFNG IL13 IL17RA IFNGR2 IFNGR1 IL4R IL18R1 IL18

Column: mmc8.xls-S7_Drugs_that_target_elements_i-trg_id
Genes (28): IL13 AHR IL1B IL6 CXCR2 CCR4 CCL2 IL1RN IL4 IL5 IL33R IL2 MAPK3 TRAF3IP2 IL10RB IFNG IL33 S100A9 TLR2 JAK2 IL1RAP CXCL8 TNF IFNGR2 IFNGR1 IL22 S100A8 CXCL10
